Paper: PMC10496120
Source: Rummagene, which extracts columns of genes from supplementary tables. Genes are given as human symbols even where the study used another organism, and not in the table's order.

Column: v1.xml-Table_1-Gene
Genes (32): ACTB, CFTR, CLPB, CSF3R, CTSC, CYBA, CYBB, CYBC1, DNAJC21, EFL1, ELANE, FPR1, G6PC3, G6PD, HAX1, HYOU1, ITGB2, JAGN1, LAMTOR2, MRTFA, NCF1, NCF2, NCF4, RAC2, SBDS, SLC35C1, SLC37A4, SRP54, USB1, VPS13B, VPS45, WDR1
